Paper: PMC5517040 (part 15 of 40)
Gene lists read by software from the paper's tables and supplementary files (Rummagene). Names were converted to human gene symbols, whatever the organism studied; row order is not kept.

Column: pcbi.1005633.s010.xlsx-Table_S8-Unnamed_552
Caption: stage IIIB LUAD in TCGA (Table 1), with 10 sDNBs identified by our method (**S8 Table**)  The genes of sDNB of every sample in stage IIIB for LUAD.(XLSX)  Click here for additional data file
Genes (9): KIF20A, P4HB, OVOL1, CALU, C1RL, ALDH18A1, RRP1B, CASK, URGCP

Column: pcbi.1005633.s010.xlsx-Table_S8-Unnamed_553
Caption: stage IIIB LUAD in TCGA (Table 1), with 10 sDNBs identified by our method (**S8 Table**)  The genes of sDNB of every sample in stage IIIB for LUAD.(XLSX)  Click here for additional data file
Genes (10): DHRS11, CDC25C, COASY, ZNF461, ALKBH2, IAPP, SYNDIG1, TBX15, SAA2, RHBDL1

Column: pcbi.1005633.s010.xlsx-Table_S8-Unnamed_554
Caption: stage IIIB LUAD in TCGA (Table 1), with 10 sDNBs identified by our method (**S8 Table**)  The genes of sDNB of every sample in stage IIIB for LUAD.(XLSX)  Click here for additional data file
Genes (10): TARS1, GPI, TSACC, ST14, DSP, NABP2, ZNF217, RPL36A, SEC16A, PPP2R3B

Column: pcbi.1005633.s010.xlsx-Table_S8-Unnamed_555
Caption: stage IIIB LUAD in TCGA (Table 1), with 10 sDNBs identified by our method (**S8 Table**)  The genes of sDNB of every sample in stage IIIB for LUAD.(XLSX)  Click here for additional data file
Genes (10): IGF2BP3, PHLDA1, SLC35B3, SFXN4, ZFR2, TEX19, PAK2, CIDEC, PAICS, HOXB13

Column: pcbi.1005633.s010.xlsx-Table_S8-Unnamed_556
Caption: stage IIIB LUAD in TCGA (Table 1), with 10 sDNBs identified by our method (**S8 Table**)  The genes of sDNB of every sample in stage IIIB for LUAD.(XLSX)  Click here for additional data file
Genes (10): IL36R, EIF2B1, FGF5, TOP2A, TRIB3, GLRA3, DDOST, KLHDC10, LCN12, GREM1

Column: pcbi.1005633.s010.xlsx-Table_S8-Unnamed_557
Caption: stage IIIB LUAD in TCGA (Table 1), with 10 sDNBs identified by our method (**S8 Table**)  The genes of sDNB of every sample in stage IIIB for LUAD.(XLSX)  Click here for additional data file
Genes (10): HNRNPAB, SHARPIN, CNOT1, MLF2, IFITM5, TNS4, VCAN, IARS2, MAP3K20, RAPGEFL1

Column: pcbi.1005633.s010.xlsx-Table_S8-Unnamed_558
Caption: stage IIIB LUAD in TCGA (Table 1), with 10 sDNBs identified by our method (**S8 Table**)  The genes of sDNB of every sample in stage IIIB for LUAD.(XLSX)  Click here for additional data file
Genes (10): CPNE4, CPNE8, KAZALD1, LAMB3, NOX1, MEX3A, SIX2, BARX2, SPECC1, IVL

Column: pcbi.1005633.s010.xlsx-Table_S8-Unnamed_559
Caption: stage IIIB LUAD in TCGA (Table 1), with 10 sDNBs identified by our method (**S8 Table**)  The genes of sDNB of every sample in stage IIIB for LUAD.(XLSX)  Click here for additional data file
Genes (9): ATP6V1B1, NAA35, MRPL9, C1QTNF12, LARS1, B3GNT4, PICALM, BLOC1S4, VTN

Column: pcbi.1005633.s010.xlsx-Table_S8-Unnamed_560
Caption: stage IIIB LUAD in TCGA (Table 1), with 10 sDNBs identified by our method (**S8 Table**)  The genes of sDNB of every sample in stage IIIB for LUAD.(XLSX)  Click here for additional data file
Genes (9): MND1, HOXD11, ARCN1, KIF4A, KRT83, LIX1L, PRDX6, FASTKD4, EMX1

Column: pcbi.1005633.s010.xlsx-Table_S8-Unnamed_561
Caption: stage IIIB LUAD in TCGA (Table 1), with 10 sDNBs identified by our method (**S8 Table**)  The genes of sDNB of every sample in stage IIIB for LUAD.(XLSX)  Click here for additional data file
Genes (10): CFAP68, SLC6A8, ZNG1B, SEC14L2, CCDC169, CYSRT1, FANCA, ASPM, LPGAT1, SRPK1

Column: pcbi.1005633.s010.xlsx-Table_S8-Unnamed_562
Caption: stage IIIB LUAD in TCGA (Table 1), with 10 sDNBs identified by our method (**S8 Table**)  The genes of sDNB of every sample in stage IIIB for LUAD.(XLSX)  Click here for additional data file
Genes (9): DBNDD1, MOSPD3, FSTL5, KIF25, TXNDC2, PRAME, CDC34, UBE2C, GNPNAT1

Column: pcbi.1005633.s010.xlsx-Table_S8-Unnamed_563
Caption: stage IIIB LUAD in TCGA (Table 1), with 10 sDNBs identified by our method (**S8 Table**)  The genes of sDNB of every sample in stage IIIB for LUAD.(XLSX)  Click here for additional data file
Genes (9): KHDC1L, ZNF354B, SCN9A, ZMIZ2, NDC80, UBE2G2, TMEM33, QPCT, CRELD2

Column: pcbi.1005633.s010.xlsx-Table_S8-Unnamed_564
Caption: stage IIIB LUAD in TCGA (Table 1), with 10 sDNBs identified by our method (**S8 Table**)  The genes of sDNB of every sample in stage IIIB for LUAD.(XLSX)  Click here for additional data file
Genes (10): PLD5, LIMK1, DDX23, YWHAG, DARS2, JRKL, BCL2L10, S100A2, FAM90A1, MTBP

Column: pcbi.1005633.s010.xlsx-Table_S8-Unnamed_565
Caption: stage IIIB LUAD in TCGA (Table 1), with 10 sDNBs identified by our method (**S8 Table**)  The genes of sDNB of every sample in stage IIIB for LUAD.(XLSX)  Click here for additional data file
Genes (9): CENPI, CCDC6, DCLK1, CSTF2, ABCD3, CXorf49B, ESRP1, SLCO4A1, DCDC2

Column: pcbi.1005633.s010.xlsx-Table_S8-Unnamed_566
Caption: stage IIIB LUAD in TCGA (Table 1), with 10 sDNBs identified by our method (**S8 Table**)  The genes of sDNB of every sample in stage IIIB for LUAD.(XLSX)  Click here for additional data file
Genes (10): RRS1, SLC12A7, RRM2, PDZD11, PDZD7, GNPNAT1, GPR19, USH1G, CYP4F11, CENPF

Column: pcbi.1005633.s010.xlsx-Table_S8-Unnamed_567
Caption: stage IIIB LUAD in TCGA (Table 1), with 10 sDNBs identified by our method (**S8 Table**)  The genes of sDNB of every sample in stage IIIB for LUAD.(XLSX)  Click here for additional data file
Genes (10): KIF2C, BAIAP2L2, SHC1, GABPB2, TPI1, PDE11A, ALG8, PFDN6, HOXD8, NACA

Column: pcbi.1005633.s010.xlsx-Table_S8-Unnamed_568
Caption: stage IIIB LUAD in TCGA (Table 1), with 10 sDNBs identified by our method (**S8 Table**)  The genes of sDNB of every sample in stage IIIB for LUAD.(XLSX)  Click here for additional data file
Genes (8): GTF2IRD1, ADAM12, CCDC34, GRB14, SLC12A9, KIF23, TSHR, KRAS

Column: pcbi.1005633.s010.xlsx-Table_S8-Unnamed_569
Caption: stage IIIB LUAD in TCGA (Table 1), with 10 sDNBs identified by our method (**S8 Table**)  The genes of sDNB of every sample in stage IIIB for LUAD.(XLSX)  Click here for additional data file
Genes (9): DIRAS2, SLC39A9, STRADB, NEUROD4, AURKA, ERP29, CPLX1, H1-0, DNA2

Column: pcbi.1005633.s010.xlsx-Table_S8-Unnamed_570
Caption: stage IIIB LUAD in TCGA (Table 1), with 10 sDNBs identified by our method (**S8 Table**)  The genes of sDNB of every sample in stage IIIB for LUAD.(XLSX)  Click here for additional data file
Genes (9): NPAS3, LRRC59, MYBL1, HAUS5, BMAL2, HNRNPA2B1, HSF4, CKS1B, ABCA12

Column: pcbi.1005633.s010.xlsx-Table_S8-Unnamed_571
Caption: stage IIIB LUAD in TCGA (Table 1), with 10 sDNBs identified by our method (**S8 Table**)  The genes of sDNB of every sample in stage IIIB for LUAD.(XLSX)  Click here for additional data file
Genes (8): KIF14, PRRX2, VIRMA, TGFA, TRIM7, UBE2Q1, EIF5A, HTR3B

Column: pcbi.1005633.s010.xlsx-Table_S8-Unnamed_572
Caption: stage IIIB LUAD in TCGA (Table 1), with 10 sDNBs identified by our method (**S8 Table**)  The genes of sDNB of every sample in stage IIIB for LUAD.(XLSX)  Click here for additional data file
Genes (9): PTPRN, EPHX3, GTF3C2, MAGEA1, PLK4, MKX, MGAT5B, SLC52A2, DLX6

Column: pcbi.1005633.s010.xlsx-Table_S8-Unnamed_573
Caption: stage IIIB LUAD in TCGA (Table 1), with 10 sDNBs identified by our method (**S8 Table**)  The genes of sDNB of every sample in stage IIIB for LUAD.(XLSX)  Click here for additional data file
Genes (9): ACRV1, CATSPERB, SYT2, SULT1B1, NT5E, USB1, LCN12, SGK2, SDCBP2

Column: pcbi.1005633.s010.xlsx-Table_S8-Unnamed_574
Caption: stage IIIB LUAD in TCGA (Table 1), with 10 sDNBs identified by our method (**S8 Table**)  The genes of sDNB of every sample in stage IIIB for LUAD.(XLSX)  Click here for additional data file
Genes (9): CDC5L, RAET1G, NOP58, P4HA1, NALF2, GREM1, ALG8, CLDN6, PIWIL4

Column: pcbi.1005633.s010.xlsx-Table_S8-Unnamed_575
Caption: stage IIIB LUAD in TCGA (Table 1), with 10 sDNBs identified by our method (**S8 Table**)  The genes of sDNB of every sample in stage IIIB for LUAD.(XLSX)  Click here for additional data file
Genes (10): TMEM79, CELSR3, DNAJC9, GGCT, MRPS21, ORC6, LIN9, SAA1, PDCD2L, PTTG1

Column: pcbi.1005633.s010.xlsx-Table_S8-Unnamed_576
Caption: stage IIIB LUAD in TCGA (Table 1), with 10 sDNBs identified by our method (**S8 Table**)  The genes of sDNB of every sample in stage IIIB for LUAD.(XLSX)  Click here for additional data file
Genes (10): NEFL, TELO2, RECQL4, NHSL2, CMBL, KPNA7, ATP8B1, MFSD12, TSKU, GCNT3

Column: pcbi.1005633.s010.xlsx-Table_S8-Unnamed_577
Caption: stage IIIB LUAD in TCGA (Table 1), with 10 sDNBs identified by our method (**S8 Table**)  The genes of sDNB of every sample in stage IIIB for LUAD.(XLSX)  Click here for additional data file
Genes (10): NUP160, PDGFC, H2AB1, E2F4, AANAT, SEMA3C, PSAT1, SYN1, COG2, EPCAM

Column: pcbi.1005633.s010.xlsx-Table_S8-Unnamed_578
Caption: stage IIIB LUAD in TCGA (Table 1), with 10 sDNBs identified by our method (**S8 Table**)  The genes of sDNB of every sample in stage IIIB for LUAD.(XLSX)  Click here for additional data file
Genes (9): OCRL, CDCA7, YKT6, ENPP3, HORMAD2, IDE, WFDC3, C6orf136, ZNF3

Column: pcbi.1005633.s010.xlsx-Table_S8-Unnamed_579
Caption: stage IIIB LUAD in TCGA (Table 1), with 10 sDNBs identified by our method (**S8 Table**)  The genes of sDNB of every sample in stage IIIB for LUAD.(XLSX)  Click here for additional data file
Genes (10): TRIM7, ALG8, TNFRSF1A, BEGAIN, EPHA4, FAM50A, PDIA4, RPL39L, IL31RA, TEDC2

Column: pcbi.1005633.s010.xlsx-Table_S8-Unnamed_580
Caption: stage IIIB LUAD in TCGA (Table 1), with 10 sDNBs identified by our method (**S8 Table**)  The genes of sDNB of every sample in stage IIIB for LUAD.(XLSX)  Click here for additional data file
Genes (10): WDHD1, KIF23, COG2, NME2, DDX52, VXN, MACIR, BRIP1, CBLN1, TFR2

Column: pcbi.1005633.s010.xlsx-Table_S8-Unnamed_581
Caption: stage IIIB LUAD in TCGA (Table 1), with 10 sDNBs identified by our method (**S8 Table**)  The genes of sDNB of every sample in stage IIIB for LUAD.(XLSX)  Click here for additional data file
Genes (10): MCM7, PABPN1, SLC35C1, PTP4A2, TH, CANT1, ELAC2, DSCC1, H2BC17, ARSH

Column: pcbi.1005633.s010.xlsx-Table_S8-Unnamed_582
Caption: stage IIIB LUAD in TCGA (Table 1), with 10 sDNBs identified by our method (**S8 Table**)  The genes of sDNB of every sample in stage IIIB for LUAD.(XLSX)  Click here for additional data file
Genes (10): ATP8B1, MYOF, WDR97, STRIP2, GTPBP4, THOC2, SHOX2, CMKLR2, C1QTNF6, NKAIN4

Column: pcbi.1005633.s010.xlsx-Table_S8-Unnamed_583
Caption: stage IIIB LUAD in TCGA (Table 1), with 10 sDNBs identified by our method (**S8 Table**)  The genes of sDNB of every sample in stage IIIB for LUAD.(XLSX)  Click here for additional data file
Genes (9): RHBDL2, XYLB, GSTZ1, MSANTD3, HNF4G, ARID3B, DCAF12L2, CNGA1, DNAJC12

Column: pcbi.1005633.s010.xlsx-Table_S8-Unnamed_584
Caption: stage IIIB LUAD in TCGA (Table 1), with 10 sDNBs identified by our method (**S8 Table**)  The genes of sDNB of every sample in stage IIIB for LUAD.(XLSX)  Click here for additional data file
Genes (9): NOC2L, FUT2, ITPRID1, PYCR1, CRELD2, TBX15, ARIH1, PRR11, EGLN1

Column: pcbi.1005633.s010.xlsx-Table_S8-Unnamed_585
Caption: stage IIIB LUAD in TCGA (Table 1), with 10 sDNBs identified by our method (**S8 Table**)  The genes of sDNB of every sample in stage IIIB for LUAD.(XLSX)  Click here for additional data file
Genes (9): CCT3, URB2, KIF4A, RPL36A, PDXDC1, CALML5, SPC25, HES4, CYB5D2

Column: pcbi.1005633.s010.xlsx-Table_S8-Unnamed_586
Caption: stage IIIB LUAD in TCGA (Table 1), with 10 sDNBs identified by our method (**S8 Table**)  The genes of sDNB of every sample in stage IIIB for LUAD.(XLSX)  Click here for additional data file
Genes (10): CERS5, MB, ZNF18, NR6A1, CRISPLD1, TPD52L2, CTXN3, KDM5B, MAN1A2, AIM2

Column: pcbi.1005633.s010.xlsx-Table_S8-Unnamed_587
Caption: stage IIIB LUAD in TCGA (Table 1), with 10 sDNBs identified by our method (**S8 Table**)  The genes of sDNB of every sample in stage IIIB for LUAD.(XLSX)  Click here for additional data file
Genes (10): UHRF1, MYO6, DEAF1, MT1H, KIF23, CDH17, MRPL24, YIPF3, MYO19, ARHGAP22

Column: pcbi.1005633.s010.xlsx-Table_S8-Unnamed_588
Caption: stage IIIB LUAD in TCGA (Table 1), with 10 sDNBs identified by our method (**S8 Table**)  The genes of sDNB of every sample in stage IIIB for LUAD.(XLSX)  Click here for additional data file
Genes (9): DPY19L1, PLAC1, TRIM54, CCT6A, ARSH, MAP2K6, PAICS, CDC27, SCNN1A

Column: pcbi.1005633.s010.xlsx-Table_S8-Unnamed_589
Caption: stage IIIB LUAD in TCGA (Table 1), with 10 sDNBs identified by our method (**S8 Table**)  The genes of sDNB of every sample in stage IIIB for LUAD.(XLSX)  Click here for additional data file
Genes (10): IGLON5, DLGAP1, TMEM215, PAEP, HCN2, HSPD1, XKRX, ITGB1, AGR2, STPG3

Column: pcbi.1005633.s010.xlsx-Table_S8-Unnamed_590
Caption: stage IIIB LUAD in TCGA (Table 1), with 10 sDNBs identified by our method (**S8 Table**)  The genes of sDNB of every sample in stage IIIB for LUAD.(XLSX)  Click here for additional data file
Genes (10): ISL1, CD320, MYL6B, FUBP1, ADSS2, NCAPG2, NOP2, FAM135B, BMP8A, KCNK1

Column: pcbi.1005633.s010.xlsx-Table_S8-Unnamed_591
Caption: stage IIIB LUAD in TCGA (Table 1), with 10 sDNBs identified by our method (**S8 Table**)  The genes of sDNB of every sample in stage IIIB for LUAD.(XLSX)  Click here for additional data file
Genes (10): MMP15, LY6D, TM4SF5, AKT1S1, MT1G, ETNPPL, SLC35D4, GNPNAT1, CCDC154, UBE2Q1

Column: pcbi.1005633.s010.xlsx-Table_S8-Unnamed_592
Caption: stage IIIB LUAD in TCGA (Table 1), with 10 sDNBs identified by our method (**S8 Table**)  The genes of sDNB of every sample in stage IIIB for LUAD.(XLSX)  Click here for additional data file
Genes (9): EIF4G2, RNF212, MTF2, BTBD16, SPMAP2, FUT9, TMEM74, PLAAT1, DLGAP5

Column: pcbi.1005633.s010.xlsx-Table_S8-Unnamed_593
Caption: stage IIIB LUAD in TCGA (Table 1), with 10 sDNBs identified by our method (**S8 Table**)  The genes of sDNB of every sample in stage IIIB for LUAD.(XLSX)  Click here for additional data file
Genes (7): HECW1, BMAL2, SAPCD2, DMBX1, ZP3, KCNG2, CSAG1

Column: pcbi.1005633.s010.xlsx-Table_S8-Unnamed_594
Caption: stage IIIB LUAD in TCGA (Table 1), with 10 sDNBs identified by our method (**S8 Table**)  The genes of sDNB of every sample in stage IIIB for LUAD.(XLSX)  Click here for additional data file
Genes (10): MELK, UTP11, BUD31, RUFY3, TRPM5, MMS22L, RPL4, PRSS50, MYEOV, ALG10

Column: pcbi.1005633.s010.xlsx-Table_S8-Unnamed_595
Caption: stage IIIB LUAD in TCGA (Table 1), with 10 sDNBs identified by our method (**S8 Table**)  The genes of sDNB of every sample in stage IIIB for LUAD.(XLSX)  Click here for additional data file
Genes (10): GARIN2, MAST2, CREG2, KDELR3, WDR45B, UGT1A3, SMC1B, ASPNAT, ZNF146, SMIM24

Column: pcbi.1005633.s010.xlsx-Table_S8-Unnamed_596
Caption: stage IIIB LUAD in TCGA (Table 1), with 10 sDNBs identified by our method (**S8 Table**)  The genes of sDNB of every sample in stage IIIB for LUAD.(XLSX)  Click here for additional data file
Genes (10): CENPE, CDC25A, GTPBP4, BEST3, F2, SAPCD2, HOOK1, CPD, MAGED1, BIRC5

Column: pcbi.1005633.s010.xlsx-Table_S8-Unnamed_597
Caption: stage IIIB LUAD in TCGA (Table 1), with 10 sDNBs identified by our method (**S8 Table**)  The genes of sDNB of every sample in stage IIIB for LUAD.(XLSX)  Click here for additional data file
Genes (9): PPP1R35, AKR1C3, ST8SIA2, DHFR, YPEL3, TTK, RCCD1, PPME1, MTAP

Column: pcbi.1005633.s010.xlsx-Table_S8-Unnamed_598
Caption: stage IIIB LUAD in TCGA (Table 1), with 10 sDNBs identified by our method (**S8 Table**)  The genes of sDNB of every sample in stage IIIB for LUAD.(XLSX)  Click here for additional data file
Genes (10): MESP1, CRABP1, SLC35B1, TRIM45, TK1, TMT1B, SSH3, CENPL, PPP1R3F, CENPK

Column: pcbi.1005633.s010.xlsx-Table_S8-Unnamed_599
Caption: stage IIIB LUAD in TCGA (Table 1), with 10 sDNBs identified by our method (**S8 Table**)  The genes of sDNB of every sample in stage IIIB for LUAD.(XLSX)  Click here for additional data file
Genes (9): UCN3, SELENOI, GKN1, BCAS1, NALF2, ANKIB1, NDUFS1, PTK2, RNF19A

Column: pcbi.1005633.s010.xlsx-Table_S8-Unnamed_600
Caption: stage IIIB LUAD in TCGA (Table 1), with 10 sDNBs identified by our method (**S8 Table**)  The genes of sDNB of every sample in stage IIIB for LUAD.(XLSX)  Click here for additional data file
Genes (8): OPLAH, DUS4L, KARS1, ACVR1B, IL23A, HLA-DQB2, ZNF692, GNL2

Column: pcbi.1005633.s010.xlsx-Table_S8-Unnamed_601
Caption: stage IIIB LUAD in TCGA (Table 1), with 10 sDNBs identified by our method (**S8 Table**)  The genes of sDNB of every sample in stage IIIB for LUAD.(XLSX)  Click here for additional data file
Genes (10): TTC39C, RAMP1, UNG, SET, GPR153, HROB, XDH, ZIC2, KCNG2, KRT12

Column: pcbi.1005633.s010.xlsx-Table_S8-Unnamed_602
Caption: stage IIIB LUAD in TCGA (Table 1), with 10 sDNBs identified by our method (**S8 Table**)  The genes of sDNB of every sample in stage IIIB for LUAD.(XLSX)  Click here for additional data file
Genes (10): KCNQ5, LRRC14, CCR9, C6orf141, CLPTM1L, DNAJC11, TBCE, ABCE1, BPIFA2, STYK1

Column: pcbi.1005633.s010.xlsx-Table_S8-Unnamed_603
Caption: stage IIIB LUAD in TCGA (Table 1), with 10 sDNBs identified by our method (**S8 Table**)  The genes of sDNB of every sample in stage IIIB for LUAD.(XLSX)  Click here for additional data file
Genes (9): SBK1, ATP6V1C2, MRPS5, TRIM15, GJB3, H1-3, TICRR, EPYC, TFG

Column: pcbi.1005633.s010.xlsx-Table_S8-Unnamed_604
Caption: stage IIIB LUAD in TCGA (Table 1), with 10 sDNBs identified by our method (**S8 Table**)  The genes of sDNB of every sample in stage IIIB for LUAD.(XLSX)  Click here for additional data file
Genes (9): UMODL1, AIM2, SLC7A5, U2AF1, RTN4RL2, IRS2, GPC6, DNPH1, MARVELD3

Column: pcbi.1005633.s010.xlsx-Table_S8-Unnamed_605
Caption: stage IIIB LUAD in TCGA (Table 1), with 10 sDNBs identified by our method (**S8 Table**)  The genes of sDNB of every sample in stage IIIB for LUAD.(XLSX)  Click here for additional data file
Genes (9): HOXC8, UBE2I, CBLC, ZNF93, SMARCC1, NUP133, MCM8, TMEM69, ITGA2

Column: pcbi.1005633.s010.xlsx-Table_S8-Unnamed_606
Caption: stage IIIB LUAD in TCGA (Table 1), with 10 sDNBs identified by our method (**S8 Table**)  The genes of sDNB of every sample in stage IIIB for LUAD.(XLSX)  Click here for additional data file
Genes (9): PIAS3, KRT6B, FNDC9, PCLAF, BRIX1, C12orf56, PHC2, HPDL, RACGAP1

Column: pcbi.1005633.s010.xlsx-Table_S8-Unnamed_607
Caption: stage IIIB LUAD in TCGA (Table 1), with 10 sDNBs identified by our method (**S8 Table**)  The genes of sDNB of every sample in stage IIIB for LUAD.(XLSX)  Click here for additional data file
Genes (7): DNM1L, RPL39L, TAS1R3, DNMT3A, TMEM184A, ZNF768, NEMP1

Column: pcbi.1005633.s010.xlsx-Table_S8-Unnamed_608
Caption: stage IIIB LUAD in TCGA (Table 1), with 10 sDNBs identified by our method (**S8 Table**)  The genes of sDNB of every sample in stage IIIB for LUAD.(XLSX)  Click here for additional data file
Genes (10): FSCN1, SDK2, MTMR2, ORC6, TNFRSF6B, GP2, HEPHL1, CYB561, MLF2, ZNF644

Column: pcbi.1005633.s010.xlsx-Table_S8-Unnamed_609
Caption: stage IIIB LUAD in TCGA (Table 1), with 10 sDNBs identified by our method (**S8 Table**)  The genes of sDNB of every sample in stage IIIB for LUAD.(XLSX)  Click here for additional data file
Genes (9): ZNF443, RICTOR, MAGEA2, ARHGEF39, NUP155, GABRA5, ORC2, FZD10, PROC

Column: pcbi.1005633.s010.xlsx-Table_S8-Unnamed_610
Caption: stage IIIB LUAD in TCGA (Table 1), with 10 sDNBs identified by our method (**S8 Table**)  The genes of sDNB of every sample in stage IIIB for LUAD.(XLSX)  Click here for additional data file
Genes (8): COPA, SLC15A1, BEAN1, UGT2B15, PKM, BACE2, VIL1, IRF7

Column: pcbi.1005633.s010.xlsx-Table_S8-Unnamed_611
Caption: stage IIIB LUAD in TCGA (Table 1), with 10 sDNBs identified by our method (**S8 Table**)  The genes of sDNB of every sample in stage IIIB for LUAD.(XLSX)  Click here for additional data file
Genes (9): TLX1, ANLN, HMGB3, RAD54B, C5orf34, SCO1, ZYG11A, ZNF492, FANCD2OS

Column: pcbi.1005633.s010.xlsx-Table_S8-Unnamed_612
Caption: stage IIIB LUAD in TCGA (Table 1), with 10 sDNBs identified by our method (**S8 Table**)  The genes of sDNB of every sample in stage IIIB for LUAD.(XLSX)  Click here for additional data file
Genes (9): MET, KLHL4, TUBGCP3, RUMY4, CDH24, MLXIPL, MANEAL, ALDOA, GLE1

Column: pcbi.1005633.s010.xlsx-Table_S8-Unnamed_613
Caption: stage IIIB LUAD in TCGA (Table 1), with 10 sDNBs identified by our method (**S8 Table**)  The genes of sDNB of every sample in stage IIIB for LUAD.(XLSX)  Click here for additional data file
Genes (8): SLC7A5, H4C16, CABLES2, NEIL3, ZPLD1, P4HA1, SLC38A8, ARMCX3

Column: pcbi.1005633.s010.xlsx-Table_S8-Unnamed_614
Caption: stage IIIB LUAD in TCGA (Table 1), with 10 sDNBs identified by our method (**S8 Table**)  The genes of sDNB of every sample in stage IIIB for LUAD.(XLSX)  Click here for additional data file
Genes (9): MAN2A1, TTC39C, FAF2, ASCC1, SMARCD2, MTERF3, MEPE, MCF2L2, FAAP20

Column: pcbi.1005633.s010.xlsx-Table_S8-Unnamed_615
Caption: stage IIIB LUAD in TCGA (Table 1), with 10 sDNBs identified by our method (**S8 Table**)  The genes of sDNB of every sample in stage IIIB for LUAD.(XLSX)  Click here for additional data file
Genes (9): GCNA, ABCC3, SAMD11, ANKEF1, QSOX1, ENTREP3, LIN37, GPI, CASKIN1

Column: pcbi.1005633.s010.xlsx-Table_S8-Unnamed_616
Caption: stage IIIB LUAD in TCGA (Table 1), with 10 sDNBs identified by our method (**S8 Table**)  The genes of sDNB of every sample in stage IIIB for LUAD.(XLSX)  Click here for additional data file
Genes (9): C10orf71, PARP1, NHS, NAA15, ODR4, PA2G4, MAP7, GFUS, NCAPG

Column: pcbi.1005633.s010.xlsx-Table_S8-Unnamed_617
Caption: stage IIIB LUAD in TCGA (Table 1), with 10 sDNBs identified by our method (**S8 Table**)  The genes of sDNB of every sample in stage IIIB for LUAD.(XLSX)  Click here for additional data file
Genes (10): FEZF2, MRPS17, C4BPB, ZC3HAV1L, LTBR, SFN, ABCA12, SHOC1, NSD2, SDF4

Column: pcbi.1005633.s010.xlsx-Table_S8-Unnamed_618
Caption: stage IIIB LUAD in TCGA (Table 1), with 10 sDNBs identified by our method (**S8 Table**)  The genes of sDNB of every sample in stage IIIB for LUAD.(XLSX)  Click here for additional data file
Genes (10): SLC25A37, CDC25A, SFXN2, ZNF697, KCNH7, RPL36A, RBP1, FNBP4, CELSR3, CPSF3

Column: pcbi.1005633.s010.xlsx-Table_S8-Unnamed_619
Caption: stage IIIB LUAD in TCGA (Table 1), with 10 sDNBs identified by our method (**S8 Table**)  The genes of sDNB of every sample in stage IIIB for LUAD.(XLSX)  Click here for additional data file
Genes (9): CENPK, NET1, TRPS1, ZBTB18, SPDEF, CALU, MKI67, CREB3L4, KRT83

Column: pcbi.1005633.s010.xlsx-Table_S8-Unnamed_620
Caption: stage IIIB LUAD in TCGA (Table 1), with 10 sDNBs identified by our method (**S8 Table**)  The genes of sDNB of every sample in stage IIIB for LUAD.(XLSX)  Click here for additional data file
Genes (9): POU4F1, TRIM68, AMH, BAIAP2L2, YOD1, IDI2, SAPCD2, SAA1, ZNF302

Column: pcbi.1005633.s010.xlsx-Table_S8-Unnamed_621
Caption: stage IIIB LUAD in TCGA (Table 1), with 10 sDNBs identified by our method (**S8 Table**)  The genes of sDNB of every sample in stage IIIB for LUAD.(XLSX)  Click here for additional data file
Genes (10): SPATA25, ANP32B, S100A9, CSAG3, XDH, KIF11, PDCD5, TAF4B, ITIH6, GPRIN1

Column: pcbi.1005633.s010.xlsx-Table_S8-Unnamed_622
Caption: stage IIIB LUAD in TCGA (Table 1), with 10 sDNBs identified by our method (**S8 Table**)  The genes of sDNB of every sample in stage IIIB for LUAD.(XLSX)  Click here for additional data file
Genes (10): TONSL, CCNE1, HJURP, NOL10, DDX43, DPM3, DNAJC5G, MANSC1, TFR2, TRIT1

Column: pcbi.1005633.s010.xlsx-Table_S8-Unnamed_623
Caption: stage IIIB LUAD in TCGA (Table 1), with 10 sDNBs identified by our method (**S8 Table**)  The genes of sDNB of every sample in stage IIIB for LUAD.(XLSX)  Click here for additional data file
Genes (9): ATAD3B, PLPP6, KISS1, SEMA4B, DEPDC7, GTF3C6, LGSN, FAM114A1, UBE2T

Column: pcbi.1005633.s010.xlsx-Table_S8-Unnamed_624
Caption: stage IIIB LUAD in TCGA (Table 1), with 10 sDNBs identified by our method (**S8 Table**)  The genes of sDNB of every sample in stage IIIB for LUAD.(XLSX)  Click here for additional data file
Genes (10): BMAL2, FLNC, FAM78B, CNOT11, P2RX3, COL24A1, ZNF527, C2CD4D, G6PC3, NOMO1

Column: pcbi.1005633.s010.xlsx-Table_S8-Unnamed_625
Caption: stage IIIB LUAD in TCGA (Table 1), with 10 sDNBs identified by our method (**S8 Table**)  The genes of sDNB of every sample in stage IIIB for LUAD.(XLSX)  Click here for additional data file
Genes (10): SLC25A39, SKA3, CASKIN1, DCAF12L1, FAM131C, GSDMB, NAA25, SEPSECS, H2AC8, SF3B4

Column: pcbi.1005633.s010.xlsx-Table_S8-Unnamed_626
Caption: stage IIIB LUAD in TCGA (Table 1), with 10 sDNBs identified by our method (**S8 Table**)  The genes of sDNB of every sample in stage IIIB for LUAD.(XLSX)  Click here for additional data file
Genes (10): RUMY4, TEX19, FGL1, TMEM233, SUGT1, CDH2, CDC25C, TARS2, GPT, TLE4

Column: pcbi.1005633.s010.xlsx-Table_S8-Unnamed_627
Caption: stage IIIB LUAD in TCGA (Table 1), with 10 sDNBs identified by our method (**S8 Table**)  The genes of sDNB of every sample in stage IIIB for LUAD.(XLSX)  Click here for additional data file
Genes (10): TMTC1, DGKD, VPS45, CCDC14, PKHD1, GRIN1, CRCP, FBXO34, DLGAP5, VWA1

Column: pcbi.1005633.s010.xlsx-Table_S8-Unnamed_628
Caption: stage IIIB LUAD in TCGA (Table 1), with 10 sDNBs identified by our method (**S8 Table**)  The genes of sDNB of every sample in stage IIIB for LUAD.(XLSX)  Click here for additional data file
Genes (10): PPP1R14B, F8A1, GPC6, OSBP2, HOXC9, XAGE1B, SMG5, ERN2, SCLY, CYP24A1

Column: pcbi.1005633.s010.xlsx-Table_S8-Unnamed_629
Caption: stage IIIB LUAD in TCGA (Table 1), with 10 sDNBs identified by our method (**S8 Table**)  The genes of sDNB of every sample in stage IIIB for LUAD.(XLSX)  Click here for additional data file
Genes (9): CFHR3, ZNF454, CNTNAP2, SYCE1L, FKBP14, CLDN12, FUT2, SRSF1, C2CD4A

Column: pcbi.1005633.s010.xlsx-Table_S8-Unnamed_630
Caption: stage IIIB LUAD in TCGA (Table 1), with 10 sDNBs identified by our method (**S8 Table**)  The genes of sDNB of every sample in stage IIIB for LUAD.(XLSX)  Click here for additional data file
Genes (9): MKI67, TNFRSF21, CDK5R2, PEX5, PGM2L1, TYSND1, CRABP2, ZNF485, KRAS

Column: pcbi.1005633.s010.xlsx-Table_S8-Unnamed_631
Caption: stage IIIB LUAD in TCGA (Table 1), with 10 sDNBs identified by our method (**S8 Table**)  The genes of sDNB of every sample in stage IIIB for LUAD.(XLSX)  Click here for additional data file
Genes (10): PFN2, THBS4, GZF1, LIN37, NOLC1, C9orf40, HDGF, FAM24B, CPOX, MMP17

Column: pcbi.1005633.s010.xlsx-Table_S8-Unnamed_632
Caption: stage IIIB LUAD in TCGA (Table 1), with 10 sDNBs identified by our method (**S8 Table**)  The genes of sDNB of every sample in stage IIIB for LUAD.(XLSX)  Click here for additional data file
Genes (9): DMRTA1, HOXB5, MEST, NKPD1, ELAVL2, IBSP, SMC1B, RUMY4, NME4

Column: pcbi.1005633.s010.xlsx-Table_S8-Unnamed_633
Caption: stage IIIB LUAD in TCGA (Table 1), with 10 sDNBs identified by our method (**S8 Table**)  The genes of sDNB of every sample in stage IIIB for LUAD.(XLSX)  Click here for additional data file
Genes (9): TERT, DEPDC1, SLC5A12, FUT3, TMC5, CLDN2, MAP7D1, POU3F2, RECQL4

Column: pcbi.1005633.s010.xlsx-Table_S8-Unnamed_634
Caption: stage IIIB LUAD in TCGA (Table 1), with 10 sDNBs identified by our method (**S8 Table**)  The genes of sDNB of every sample in stage IIIB for LUAD.(XLSX)  Click here for additional data file
Genes (10): TPX2, CEP70, GARIN2, EMC1, SLC29A4, H2AC25, UCN2, TTF2, GRHL2, CAPN13

Column: pcbi.1005633.s010.xlsx-Table_S8-Unnamed_635
Caption: stage IIIB LUAD in TCGA (Table 1), with 10 sDNBs identified by our method (**S8 Table**)  The genes of sDNB of every sample in stage IIIB for LUAD.(XLSX)  Click here for additional data file
Genes (10): MELTF, FIRRM, ORC6, IL1RAPL2, MIF, EXO1, SRP68, TMEM62, H2AC14, TXNDC17

Column: pcbi.1005633.s010.xlsx-Table_S8-Unnamed_636
Caption: stage IIIB LUAD in TCGA (Table 1), with 10 sDNBs identified by our method (**S8 Table**)  The genes of sDNB of every sample in stage IIIB for LUAD.(XLSX)  Click here for additional data file
Genes (10): BUB1B, SKAP2, HTR3A, ERO1A, GPR35, TM4SF4, BRIP1, SYT7, RNF208, UBE2K

Column: pcbi.1005633.s010.xlsx-Table_S8-Unnamed_637
Caption: stage IIIB LUAD in TCGA (Table 1), with 10 sDNBs identified by our method (**S8 Table**)  The genes of sDNB of every sample in stage IIIB for LUAD.(XLSX)  Click here for additional data file
Genes (9): RBBP8NL, H4C14, BUD23, OBSL1, EGFR, ENO3, EPRS1, KCNK5, MMP1

Column: pcbi.1005633.s010.xlsx-Table_S8-Unnamed_638
Caption: stage IIIB LUAD in TCGA (Table 1), with 10 sDNBs identified by our method (**S8 Table**)  The genes of sDNB of every sample in stage IIIB for LUAD.(XLSX)  Click here for additional data file
Genes (8): HOMER3, ZBED5, PMPCB, TONSL, ATIC, HOXD3, ARHGEF16, VARS1
